Paper: PMC4059600
Source: Rummagene, which extracts columns of genes from supplementary tables. Genes are given as human symbols even where the study used another organism, and not in the table's order.

Column: v1.xml-Table_5-CP
Genes (10): C9 C6 SUPT20H C5 C2 C4A PLAC8 C7 C3 C12orf57
